Source: Rummagene, which extracts columns of genes from supplementary tables. Genes are given as human symbols even where the study used another organism, and not in the table's order.

Genes (190): ABCA13, ABCA2, ABCA3, ABCC5, ACACB, ACHE, ADCY3, ADGRV1, AHNAK, AHNAK2, AKAP9, ANK2, ANKRD17, ANKRD20A1, APC2, APOB, ARID1B, ASH1L, ATP10A, ATP2A1, ATP2B4, BIRC6, BLTP2, BRCA2, C2CD3, CACNA1D, CACNA1H, CACNA1S, CCDC87, CDC42BPB, CEP350, CHD2, CHD8, CLASP1, CLCNKB, CNTNAP3B, CNTNAP4, CREBBP, CSAD, DENND4A, DHX57, DMPK, DNAH1, DNAH10, DNAH2, DNAH7, DNMT3A, DYNC1H1, DYSF, EIF4G2, EP400, FAT1, FAT2, FAT3, FAT4, FBN1, FCGBP, FN1, FOXG1, FRYL, GAPVD1, GIGYF2, GNAS, GOLGA3, GOLGA8N, GRIK5, GRIN2B, GSE1, GTF3C1, HECTD4, HERC1, HIVEP1, HRNR, IGF2R, INSM2, KCNJ6, KDM5B, KIF13B, KIRREL3, KLHL25, KMT2C, LAMB1, LAMC3, LMTK2, LRP1, LRP2, LRRC37A3, MAGEC1, MDC1, MED13, MEGF11, METTL16, MFRP, MUC12, MUC17, MUC5B, MYH14, MYO1E, MYO5A, MYO7B, MYT1L, NEB, NLRP7, NLRX1, NOTCH1, NOTCH3, NRXN1, NSD1, NUMA1, NUP188, OBSCN, OTOGL, P4HA2, PAPOLG, PCNX1, PDZD8, PHRF1, PIKFYVE, PKHD1, PLCG2, PLEC, POGZ, POM121, POM121C, POTEM, PRKAR1B, PRKCA, PRKDC, PRRC2C, PTEN, PTK7, PYHIN1, RELN, RRP8, RUFY1, RUNDC1, RYR1, RYR2, SCN1A, SCN2A, SETD5, SF3B1, SIGLEC1, SLC34A1, SLC6A1, SLC6A13, SLIT2, SMARCA4, SMCHD1, SNRNP200, SPEN, SRCAP, SRRM2, STARD9, STRIP2, SYNE1, SYNGAP1, TAF6, TBR1, TCHH, TET2, TMEM94, TOP3B, TRIO, TRIP12, TRPM6, TRRAP, TSC2, TTLL3, TTN, UBE3C, UBR2, UBR4, UBR5, UIMC1, UNC45B, USH2A, USP45, VARS1, VCX3A, WDFY3, WDFY4, WDR35, WDR81, ZAN, ZDBF2, ZFHX3, ZFPM2, ZNF462, ZNF880
Column: 41525_2023_377_MOESM1_ESM.xlsx-Frequently_Mutated_Genes_in_ASD-Genes
Caption: and 1291 interactions, and a breast cancer-specific network with 284 proteins and 1878 interactions (**Supplementary Data**)  Supplementary Data

Genes (168): ABL1, ACVR1, AGO2, AKT1, AKT2, AKT3, ALK, APC, AR, ARAF, ATM, AURKA, BAP1, BARD1, BCL2, BRAF, BRCA1, BRCA2, BRIP1, BTK, CARD11, CBL, CCND1, CCND3, CDH1, CDK12, CDK4, CDKN1B, CDKN2A, CDKN2B, CHEK2, CREBBP, CSF1R, CTCF, CTLA4, CTNNB1, CYSLTR2, DICER1, DIS3, EGFR, ELF3, EP300, EPAS1, ERBB2, ERBB3, ERBB4, ERCC2, ERCC3, ERCC4, ESR1, ETV6, EZH2, FANCA, FAT1, FBXW7, FGFR1, FGFR2, FGFR3, FGFR4, FLT3, FOXA1, FOXL2, FOXO1, FOXP1, GLI1, GNA11, GNAQ, GNAS, H1-2, H3-3A, HERC2, HRAS, IDH1, IDH2, IGF1R, JAK1, JAK2, JAK3, KDM5C, KDR, KEAP1, KIT, KLF4, KMT2C, KNSTRN, KRAS, MAP2K1, MAP2K2, MAP2K4, MAPK1, MDM4, MED12, MEF2B, MET, MLH1, MPL, MSH2, MSH6, MTOR, MYC, MYCN, MYOD1, NF1, NF2, NFE2L2, NOTCH1, NRAS, NSD2, NTRK1, NTRK3, NUP93, PALB2, PDGFRA, PDGFRB, PIK3CA, PIK3CB, PIK3CD, PIK3R1, PIK3R2, PIM1, PMS1, PMS2, POLE, PPP2R1A, PPP6C, PTEN, PTPN11, PTPRD, PTPRT, RAB35, RAC1, RAD51C, RAD54L, RAF1, RASA1, RB1, RET, RHEB, RHOA, RIT1, ROS1, RUNX1, SDHB, SDHC, SETD2, SF3B1, SHOC2, SMAD2, SMAD3, SMAD4, SMARCA4, SMO, SOS1, SOX9, SPOP, SRSF2, STAT3, STK11, TERT, TET2, TGFBR1, TGFBR2, TP53, TSC1, TSC2, VHL, XPO1, XRCC2
Column: 41525_2023_377_MOESM1_ESM.xlsx-Breast_Cancer_Driver_Genes-Genes
Caption: and 1291 interactions, and a breast cancer-specific network with 284 proteins and 1878 interactions (**Supplementary Data**)  Supplementary Data

Genes (234): ABCA13, ABCA2, ABCC5, ACACB, ACHE, ADCY3, AGR2, AHNAK, AHNAK2, AKAP9, ANK2, ANKRD17, ANKRD20A1, ANLN, APBB1, APC2, APEX1, APOB, APP, ARID1B, ATP10A, ATP2A1, ATP2B4, ATXN1, BAG2, BCAR1, BIRC3, BIRC6, BLTP2, BMI1, BRCA1, BRCA2, BRD3, BRD4, C2CD3, CACNA1D, CACNA1S, CALM1, CANX, CCDC87, CDC42, CDC42BPB, CDC5L, CEP350, CHD2, CHD4, CHD8, CHMP4B, CIT, CLASP1, CLK1, CNTNAP3B, CNTNAP4, COPS5, CREBBP, CSAD, CUL3, CYLD, DENND4A, DISC1, DMPK, DNAH1, DNAH10, DNAH2, DNAH7, DNMT3A, DVL2, DYNC1H1, DYSF, ECT2, EGFR, EIF4G2, EP400, ESR1, ESR2, EWSR1, EZH2, FAT1, FAT2, FAT3, FAT4, FBN1, FBXO2, FBXO6, FLNA, FN1, FOXG1, FRYL, FZR1, GAPVD1, GIGYF2, GNAS, GOLGA2, GRIK5, GRIN2B, GSE1, GSK3B, GTF3C1, H2AZ1, H2BC21, HDAC2, HERC1, HEXIM1, HIVEP1, HNRNPH1, HNRNPL, HRNR, HSP90AA1, HSP90AB1, HSPA8, HSPB1, INSM2, KDM5B, KIF13B, KIF14, KIF20A, KIF23, KIRREL3, KLHL25, KMT2C, LAMB1, LAMC3, LMBR1L, LMNA, LMTK2, LRP1, LRP2, LRRC37A3, LYN, MAGEC1, MAPT, MCM2, MDC1, MED13, MEGF11, METTL16, MOV10, MUC5B, MYC, MYH14, MYH9, MYO1E, MYT1L, NEB, NLRX1, NOTCH1, NOTCH3, NR3C1, NSD1, NTRK1, NUMA1, NUP188, OBSCN, OPTN, P4HA2, PAPOLG, PCNA, PDLIM7, PHRF1, PIKFYVE, PKHD1, PLCG2, PLEC, PLEKHA4, POGZ, POM121, POM121C, PRKCA, PRKDC, PRRC2C, PTEN, PTK7, PYHIN1, RAC1, RECQL4, RELN, RHOA, RHOU, RIGI, RNF123, RUFY1, RUNDC1, RYBP, RYR1, RYR2, SCN1A, SETD5, SF3B1, SIRT6, SLC34A1, SLC6A13, SMARCA4, SMCHD1, SNRNP200, SOX2, SPEN, SQSTM1, SRCAP, STARD9, STAU1, STRIP2, SUMO2, SYNE1, SYNGAP1, TAF6, TBR1, TCHH, TET2, TOP3B, TP53, TRIM25, TRIM28, TRIP12, TRPM6, TRRAP, TSC2, TTN, UBE3C, UBR4, UIMC1, USH2A, USP45, VARS1, VIRMA, WDFY3, WDFY4, WDR35, WDR81, YWHAQ, YWHAZ, ZDBF2, ZFHX3, ZFPM2, ZNF462
Column: 41525_2023_377_MOESM1_ESM.xlsx-ASD_specific_network-Protein1
Caption: and 1291 interactions, and a breast cancer-specific network with 284 proteins and 1878 interactions (**Supplementary Data**)  Supplementary Data

Genes (329): ABCA13, ABCA3, ABCC5, ACACB, ACHE, ACTB, ACTN2, ADCY3, AGR2, AHNAK, AHNAK2, AKAP9, ANK1, ANK2, ANKRD17, ANKRD20A1, ANLN, APBB1, APC2, APEX1, APOB, APP, AR, ARID1B, ASH1L, ATP10A, ATP2A1, ATP2B4, BAG2, BAG5, BCAR1, BCL6, BIRC3, BIRC6, BLTP2, BRCA1, BRCA2, BRD3, BRD4, BSG, C2CD3, CACNA1D, CACNA1H, CACNA1S, CALM1, CANX, CAV1, CBX5, CCDC87, CDC42BPB, CDC5L, CDK9, CEP350, CFTR, CHD2, CHD4, CHD8, CHMP4B, CLASP1, CLK1, CNTNAP3B, CNTNAP4, COPS5, CSAD, CSNK2A2, CTBP1, CTNNB1, CUL7, CYLD, DCTN1, DENND4A, DHX57, DLG3, DLG4, DMPK, DNAH1, DNAH10, DNAH2, DNAH7, DNMT3A, DUSP16, DYNC1H1, DYNLL2, DYSF, ECT2, EEF1A1, EFTUD2, EGFR, EGLN3, EIF4G2, ELAVL1, ENO1, EP300, EP400, ESR1, EZH2, EZR, FAT1, FAT2, FAT3, FAT4, FBN1, FBXO2, FBXO6, FBXW7, FLNA, FLNB, FLNC, FMR1, FN1, FOXG1, FRYL, FZR1, GABARAP, GAPVD1, GIGYF2, GNAS, GOLGA2, GOLGA3, GRB2, GRIK5, GRIN2B, GSE1, GSK3B, GTF3C1, H1-5, H2AZ1, H2BC21, H3-4, H3C1, H4C16, HDAC1, HDAC2, HERC1, HEXIM1, HIVEP1, HRNR, HSP90AA1, HSP90AB1, HSPA1A, HSPA5, HSPA8, HSPB1, IGF2R, INSM2, JPH4, JUN, KIF13B, KIF14, KIF23, KIRREL3, KLHL25, KMT2C, KRAS, LAMB1, LAMC3, LGALS1, LMBR1L, LMNA, LMTK2, LRP1, LRP2, LRRC37A3, LYN, MAGEC1, MAPK14, MAPRE1, MAPT, MCM2, MDC1, MED13, MEGF11, MOV10, MUC12, MUC17, MUC5B, MYC, MYH14, MYH9, MYO1E, MYO5A, MYOM2, MYT1L, NEB, NLRP7, NLRX1, NOTCH1, NOTCH3, NPM1, NR2C2, NRXN1, NSD1, NTN5, NTRK1, NUMA1, NUP188, NXF1, OBSCN, OPTN, P4HA2, PAPOLG, PARP1, PCNA, PDLIM7, PDZD8, PHRF1, PIKFYVE, PIN1, PKHD1, PLCG2, PLEC, PLEKHA4, POGZ, POLR1E, POM121, POM121C, POTEM, PPP1CA, PPP1CC, PRC1, PRKACA, PRKAR1B, PRKCA, PRKDC, PRRC2C, PTEN, PTK7, PYHIN1, RAB11A, RAB4A, RAB5A, RAC1, RAC3, RACK1, RELN, RHOA, RHOB, RHOF, RHOU, RIGI, RNF123, RNF4, RRP8, RUFY1, RUNDC1, RUVBL1, RUVBL2, RYBP, RYR2, SCN1A, SCN2A, SDF2L1, SETD5, SF3B1, SHANK3, SIRT6, SLC34A1, SLC6A13, SLIT2, SMARCA4, SMCHD1, SMURF2, SNRNP200, SNRNP70, SNW1, SOX2, SP1, SPEN, SQSTM1, SRCAP, SRI, SRRM2, STARD9, STAT3, STRIP2, STX7, SUMO1, SUMO2, SUPT5H, SYNE1, SYNGAP1, TAF6, TBR1, TCHH, TET2, TNF, TNKS2, TOP3B, TP53, TRIM25, TRIM28, TRIM55, TRIM63, TRIO, TRIP12, TRPM6, TRRAP, TSC2, TTLL3, TTN, UBE3C, UBR2, UBR4, UBR5, UIMC1, UNC45B, USH2A, USP45, VARS1, VCP, VIM, VIRMA, VRK1, WDFY3, WDFY4, WDR35, WDR5, WDR81, XPO1, YWHAB, YWHAE, YWHAG, YWHAH, YWHAQ, YWHAZ, ZDBF2, ZFHX3, ZFPM2, ZNF462
Column: 41525_2023_377_MOESM1_ESM.xlsx-ASD_specific_network-Protein2
Caption: and 1291 interactions, and a breast cancer-specific network with 284 proteins and 1878 interactions (**Supplementary Data**)  Supplementary Data

Genes (169): ABL1, ACVR1, AKT1, AKT2, AKT3, ALK, APC, AR, ARAF, ATM, AURKA, BAP1, BARD1, BCL2, BRAF, BRCA1, BRCA2, BRIP1, BTK, CABIN1, CARD11, CBL, CCND1, CCND3, CDH1, CDK12, CDK4, CDKN1B, CDKN2A, CDKN2B, CHEK2, CREBBP, CSF1R, CTLA4, CTNNB1, CUL3, CYSLTR2, DICER1, DIS3, EGFR, ELF3, EP300, EPAS1, ERBB2, ERBB3, ERBB4, ERCC2, ERCC3, ERCC4, ESR1, ETV6, EZH2, FANCA, FAT1, FBXW7, FGFR1, FGFR2, FGFR3, FGFR4, FLT3, FOXL2, FOXO1, FOXP1, GLI1, GNA11, GNAS, GRB2, H1-2, H3-3A, HDAC6, HERC2, HRAS, IDH1, IGF1R, IKBKG, JAK1, JAK2, JAK3, KDM5C, KDR, KEAP1, KIT, KLF4, KRAS, MAP2K1, MAP2K2, MAP2K4, MAPK1, MDM4, MED12, MEF2A, MEF2B, MEF2C, MET, MLH1, MPL, MSH2, MSH6, MYC, MYCN, MYOD1, NCK1, NEDD4, NF1, NF2, NFE2L2, NOTCH1, NRAS, NTRK1, NTRK3, NUP93, PALB2, PDGFRA, PDGFRB, PIK3CA, PIK3CB, PIK3CD, PIK3R1, PIK3R2, PIM1, PKM, PMS1, PMS2, POLE, PPP2R1A, PPP6C, PTPN11, PTPN6, PTPRD, PTPRT, RAC1, RAD51, RAD51C, RAD54L, RAF1, RASA1, RB1, RET, RHEB, RHOA, RIT1, ROS1, SDHB, SDHC, SETD2, SF3B1, SHOC2, SMAD2, SMAD3, SMAD4, SMARCA4, SOS1, SOX9, SPOP, SRSF2, STAT3, STK11, SUMO1, TERT, TET2, TGFBR1, TGFBR2, TP53, TRIM25, TSC1, TSC2, VHL, XPO1, XRCC2
Column: 41525_2023_377_MOESM1_ESM.xlsx-BRCA_specific_network-Protein1
Caption: and 1291 interactions, and a breast cancer-specific network with 284 proteins and 1878 interactions (**Supplementary Data**)  Supplementary Data

Genes (275): ABCB5, ABL1, ACVR1, AKT1, AKT2, AKT3, ALK, APC, APEX1, APP, AR, ARAF, ATM, AURKA, BAP1, BARD1, BCL2, BLM, BRAF, BRCA1, BRCA2, BRD4, BRIP1, BTK, CABIN1, CARD11, CBL, CCND1, CCND3, CDC5L, CDH1, CDK12, CDK2, CDK4, CDK6, CDKN1A, CDKN1B, CDKN2A, CDKN2B, CHEK2, COPS5, CREBBP, CSF1, CSF1R, CTCF, CTLA4, CTNNB1, CUL3, CYLC2, CYSLTR2, DICER1, DIS3, EGFR, EGLN3, ELAVL1, ELF3, EME1, EP300, EPAS1, EPHA2, ERBB2, ERBB3, ERBB4, ERCC2, ERCC3, ERCC4, ESR1, ESR2, ETV6, EZH2, FANCA, FANCD2, FAT1, FBXW7, FGF18, FGF23, FGF5, FGF6, FGFR1, FGFR2, FGFR3, FLT3, FOXA1, FOXL2, FOXO1, FOXP1, FYN, FZR1, GLI1, GNA11, GNAQ, GNAS, GRB2, GSK3B, H1-2, H3-3A, H3C1, H4C16, HDAC1, HDAC2, HDAC6, HDAC9, HELQ, HERC2, HES5, HIF1A, HNRNPH1, HNRNPL, HRAS, HSP90AA1, HSP90AB1, HSPA1A, HSPA8, HTT, HUWE1, IDH1, IDH2, IGF1R, IKBKG, IL3, IRS2, JAK1, JAK2, JAK3, JUN, KDM5C, KDR, KEAP1, KIT, KLB, KLF4, KRAS, LCK, LYN, MAP2K1, MAP2K2, MAP2K4, MAPK1, MDM2, MDM4, MED12, MEF2A, MEF2B, MEF2C, MEF2D, MET, MLH1, MMS19, MPL, MSH2, MSH6, MTOR, MYC, MYCN, MYOD1, NAT2, NCK1, NEDD4, NF1, NF2, NFE2L2, NKIRAS1, NOTCH1, NPM1, NRAS, NRG2, NTRK1, NTRK3, NUP93, OR6K3, PAK1, PALB2, PAQR4, PCNA, PDGFRA, PDGFRB, PHKB, PIK3CA, PIK3CB, PIK3CD, PIK3R1, PIK3R2, PIM1, PKM, PLCG1, PLEKHA4, PMS1, PMS2, POLE, POLN, POLR2A, PPP1CA, PPP1CC, PPP2CA, PPP2R1A, PPP6C, PRKCA, PSD2, PTEN, PTGES3, PTPN1, PTPN11, PTPN6, PTPRD, PTPRT, RAB35, RAC1, RAD51, RAD51B, RAD51D, RAD54L, RAF1, RASA1, RB1, RET, RGL1, RHEB, RHOA, RIT1, RIT2, RNF4, ROS1, RPA1, RUNX1, SDHC, SDHD, SETD2, SF3B1, SH2B1, SHC1, SHC4, SIRT1, SLA2, SLC68A1, SMAD2, SMAD3, SMAD4, SMARCA4, SMO, SNW1, SOCS1, SOS1, SOX9, SPOP, SPTA1, SQSTM1, SRC, SRSF2, STAP2, STAT3, STK11, SUMO2, TERT, TET2, TGFBR1, TGFBR2, TP53, TRIM25, TRIM28, TSC1, TSC2, TTYH2, UBE2I, UBN2, USP7, VAV3, VHL, XPO1, XRCC2, YES1, YWHAB, YWHAE, YWHAG, YWHAQ, YWHAZ
Column: 41525_2023_377_MOESM1_ESM.xlsx-BRCA_specific_network-Protein2
Caption: and 1291 interactions, and a breast cancer-specific network with 284 proteins and 1878 interactions (**Supplementary Data**)  Supplementary Data

Genes (57): ABL1, ARNT, ATF2, BCL6, BRCA1, CEBPB, CREB3, CREBBP, DAXX, DDB2, DDIT3, E2F1, E2F4, EGF, ELK1, ELK4, ETS1, FOS, FOXO1, HDAC1, HIF1A, IRF1, JUN, JUNB, JUND, KLF2, MAX, MCM2, MCM5, MDM2, MDM4, MEF2C, MYB, MYBL2, MYC, NF1, NFATC3, NFKB1, NR4A1, RBL1, RBL2, RXRA, SIRT1, SMAD2, SMAD3, SMAD4, SRF, STAT1, STAT3, TFDP1, TNFAIP3, TP53, TP73, TRAF6, VHL, ZBTB17, ZFP36L1
Column: 41525_2023_377_MOESM1_ESM.xlsx-Diff_expr_of_TF_in_common_path-TFs
Caption: and 1291 interactions, and a breast cancer-specific network with 284 proteins and 1878 interactions (**Supplementary Data**)  Supplementary Data

Paper: PMC10625621
